Paper: PMC5400591
Gene lists read by software from the paper's tables and supplementary files (Rummagene). Names were converted to human gene symbols, whatever the organism studied; row order is not kept.

Column: oncotarget-08-21380-s002.docx-0-Gene_Symbol
Caption: miRNAs, miR-494-3p was associated to the highest number of downregulated target mRNAs (Figure 1A, **Supplementary Table 1**)
Genes (85): NEK2, EIF5, BACH1, ELF2, PTPRE, ZNF709, PURB, CBLL1, KLF11, RAD23B, USF3, NR2C1, PDIK1L, H3-3B, EMSY, RTF1, UTY, SETD7, FBXO34, RPP30, ING3, AGFG1, CUL3, CNBP, SCN3A, RFWD3, ZXDB, FBXO33, FNIP1, TRAF3, TMEM263, ZC3H7A, PRPF40A, MBD2, MIDEAS, LAPTM4A, SMARCE1, PTEN, YAF2, HLF, UBE2J1, ARID4B, SHOC2, LANCL2, DENND11, FAM169A, ZBTB39, LCOR, PDE4B, IRAK3, ZBTB43, NFAT5, WDR26, CHD1, DENND1B, WDR45B, RUBCNL, PPM1B, MDM2, RAB5A, CSGALNACT2, JUND, CREBZF, SOCS6, C3orf62, DENND6A, NSD1, EML4, ZNF791, GFPT1, PIGA, H2AZ2, STX12, WIPF1, HMGB3, DLD, KCMF1, CYFIP2, PPM1D, ZNF292, ZNF281, ARPP19, ERO1B, LARP1B, SMN1
